Paper: PMC7496693
Source: Rummagene, which extracts columns of genes from supplementary tables. Genes are given as human symbols even where the study used another organism, and not in the table's order.

Column: PED-62-899-s001.docx-0-Genes
Caption: LQT7 (n = 1), and LQT8 (n = 1; genetic details are in Table **S1**)  Table S1. Gene analysis for the all subjects with LQTS  Click here for additional data file
Genes (5): SCN5A, CACNA1C, KCNQ1, KCNH2, KCNJ2
